Paper: PMC10104878 (part 32 of 99)
Source: Rummagene, which extracts columns of genes from supplementary tables. Genes are given as human symbols even where the study used another organism, and not in the table's order.

Column: 41419_2023_5788_MOESM3_ESM.txt--Unnamed_131
Caption: on five independent GBM expression datasets for all the human TFs [33] (Supplementary Table **S2**)  Supplementary Table S2
Genes (814): RELL2 FMO5 BORCS6 FGF2 ADAM29 NEK6 OSGEPL1 SGCZ BTBD7 SPATA20 ACTR3 POC1A ZNF136 OVGP1 H4C7 TNNT2 MSC NFYB ABTB1 MED12L C16orf86 SLC35D1 H4C13 STK4 HNMT NCOA6 RASSF7 SPMAP2 EFHD2 GPR75 HDHD5 ZNF133 PKN1 CFAP54 PTOV1 OSBPL7 CDH16 CD244 KIF15 USP3 GNRH2 TMEM131 GP2 OXER1 DLGAP5 CASC3 ARMCX3 HSDL1 SETD4 EIF4E ATP8B2 KLK3 MC3R EED ZBTB39 SPPL2B GGA3 PYGL CYP11B2 TIGD7 PAK5 ZNF835 MYOG RAMP2 DND1 ZNF160 NOL11 EVPL PRSS22 RP9 PCDH7 TMX4 H1-1 FCHSD2 ANKRD11 ZNF620 SET VIPAS39 SLC45A2 DUSP12 HLA-DOB HAUS1 CD2AP ELAC1 DBP ZFP36L2 TMEM100 ADAMTS12 TAF5 ARHGAP4 XPO7 MRM1 MYNN NF2 WFDC10B TEX13B AGBL2 EXOC2 MAK16 RASGEF1A PRKX GAB4 TBC1D30 CTC1 RIPK4 SPAG1 PEX19 SNRNP200 DVL2 ZNF823 ALDH16A1 MUSK VMA21 CLK2 CNGB1 TCAF2 SCN4A C14orf93 RUNDC3B CLASP1 GRHL1 NGDN CCL1 ARMC7 ARHGEF12 NACA NKX2-2 ST6GALNAC6 ARHGEF15 ATXN2 TYK2 SLC27A2 CBARP L3MBTL1 ZNF507 ZNF763 MAP9 PTPN18 NSUN6 CARS1 DLX6 PAX3 ZNF492 SMAD2 TIGD1 CPB1 MYH14 STAT5B XRN1 CEACAM1 DCAF16 SMARCD1 THAP1 SLC16A5 LAMC2 CDK7 NOXRED1 SAP130 RECQL4 TRPC1 ATXN2L BIN2 PLIN5 SUCLA2 ITPR2 ARC NKX2-8 OR1L6 SYN3 PAX4 RBBP4 HOXB3 SERPINH1 ERI2 TRAP1 LTO1 SNX22 NR1I2 TAF2 PTK6 SCGB1A1 THAP6 PDIA5 PTGIR PJA1 ATP4A POLR3F TCF4 AMPD1 TSC22D4 ZDHHC22 ARHGAP35 TBC1D5 MGAT4A DPYSL3 HIP1 PCMTD2 CNMD DDAH1 HLA-DRB1 TRAF2 NKAPD1 PWWP2B KLK10 DHFR CISH CCDC40 SOX8 ABCC2 ROBO2 NOCT P2RX1 DYM NSMAF CRLF1 DDOST SPR ARL5B SIPA1L3 SHC2 GUCY2F TMBIM1 CIITA MCUB KLHL35 BAG5 YWHAG SDCBP CFAP251 THOC2 LHFPL2 GLRA1 TNNI1 FGFBP1 UNC93A PRRC1 ADISSP FUBP3 RMI1 ECEL1 CLCN2 ZNF84 EHMT1 MORN4 MTERF1 FAM76B RAB5C EFNA1 FZD3 NAT8 VAMP1 MIS18BP1 TMEM145 PGM1 DLX4 DYNC1H1 GIPR RAB11FIP2 CDS1 PHC3 GATA1 SFTA2 ARHGAP15 CPLX2 ZBTB10 ZNF394 SOAT2 RIN1 ODR4 TMED10 FAM186A FOXE3 GARIN3 TMEM115 FNBP1L VSTM2L SF3A1 PHYHIPL GJA8 DNAI4 GDAP1 SLC11A1 GYPE ATP6V1E2 USHBP1 IKZF4 IFIT5 CHPF DCTN6 SH3BGRL2 RASGRP4 SPRY1 EIF5B TJP1 GKAP1 SRSF4 NIPAL2 USP21 ERBIN TASOR2 KANSL1L SNRPE ZNF112 CAPRIN1 MOXD1 PCDHA1 SLC26A1 ZNF23 H2AP IRAG2 MCM2 MSANTD2 EPN2 SLC44A1 KCNE2 S1PR2 ADAMTS15 DISP3 KLK13 ESYT2 ZNF585A POLR3B GCFC2 HTT MYCBP2 PRPF18 DENND1B LTC4S KLF14 GPR62 TSNAX NEUROG3 GUCA2B CAMKK2 NOP14 CFAP95 RXRB VCAN PAG1 RIC3 PMS1 ILF3 HEY2 NXNL1 ART5 FAM168A RAB40C TP53I13 CIZ1 PSMB10 CLCF1 CCNB1IP1 TCF3 SH2D3A SF3B1 CGA AP5Z1 PCGF2 KIF1B MDFI OR2S2 TNRC6B STXBP6 CCL22 PITX3 ALG5 PGBDF MLF1 ZNF639 KLF15 CEP43 ZNF789 SIRPD USP8 HPX CREB5 ARHGEF18 GYG2 PLOD3 ZFHX2 NPPC TNPO3 AP3M2 NDUFA5 KLF5 SCGN TCF7L2 ITGA7 FUT3 NOTCH3 KRT32 JAKMIP1 ACSM3 TRAM2 LIMS2 CEACAM3 CYP27A1 SLC35F1 ZNF140 ZNF444 KANK1 PRKD1 ARHGAP42 SPDEF CDK2AP2 ABI2 AJUBA EMP1 SNRPN VPS72 NPAT GSG1 SLC6A5 SLC25A13 ZNF134 OGDH AMMECR1L FOXL1 E2F4 AGPAT2 CSDC2 ZNF296 ZFAND2B ELF3 MIMS1 ESRRB ARMH4 TNNI3K CTRC SEC14L4 TAMALIN GRK3 TRIM21 CCDC91 IREB2 CITED4 GPR15LG LRRC47 CRTC2 IHO1 ALB LCLAT1 GNB2 RCHY1 COMMD9 PIK3R4 MAST1 LETMD1 STARD5 KRCC1 NR2F6 KCNC4 TP53I3 SGF29 CENPM KHSRP VPS13B RIT2 SSTR3 TP73 CEP78 ZAR1 VPS54 CNIH4 ZNF99 EGFLAM SMAD4 H2BC3 ZNF175 NFATC3 FGF16 PRKAR2A REEP1 SNRPD1 BEND6 GNG11 SUGCT PHF3 TRMT1 NPR3 FOLR3 KCNH1 B3GALNT1 CBFA2T2 ZBTB44 STAU1 HNRNPU ANKRD17 MAP4K5 PGBD1 NUP210L PGAP1 NPHS2 ZNF317 LTK PRKG1 PHF21B AIMP1 GSK3B DSC1 FADS3 PNISR RFPL2 TOPBP1 NUBP2 GJB3 GAB1 DBT LSM4 HELLS CD209 ZNF260 FXYD2 FOXI1 FZD4 KLF10 MYD88 MUC2 OR5F1 ALPK3 PRODH ZNF181 ITSN2 FOXC2 GABARAPL1 ABCD1 CRK SUPT5H SPINK4 CACNG3 PHF12 KLHL9 LIMD1 PSMD7 DLEC1 WDR89 ERH UBALD1 FAM47A DTX3 NUDT10 ATXN1 SIK2 SCAF8 RPL41 ZNF132 SETBP1 ERN1 TAFA1 MBD3 MUC4 RIPK3 EPN1 ZNF430 FAM32A DCTD LTBP2 ANKS1A PLXNB2 MRGPRF REV1 DUSP6 BFSP2 SLIT3 TCF15 ZC3H7A STXBP5L RNF207 UBE2Q2 KCNH4 FAM47C TMT1B TROAP GML MAP2K6 SIRT6 POGZ HIC1 DYDC1 PLA2G4C FGF21 ALOX5AP USP36 JARID2 FOXJ3 CD300A NSF BCORL1 ARVCF PPP2CB NAGA MFSD1 MPPED1 ZBTB37 LRRC14 GLYR1 RSBN1 SMCHD1 ORMDL2 KCTD18 NR5A2 MB IL17C PANK1 MYT1 LRRC25 CRYBG2 MICAL2 UBE2G2 ZNF397 CDIN1 CHST9 NUP188 CLDN6 DPH7 SOX13 TWF2 USF3 SEPHS2 LRFN4 ABRACL FOXH1 COA5 PRG2 BCL2L10 KCNMA1 RECQL5 TNFRSF25 ADIPOQ MAP3K11 NLE1 CCL16 TRPS1 SPTBN1 GJA1 CST1 SYN1 UBE3B APOBEC3F PPHLN1 UTS2R VPS53 CYP27C1 EIF2S3 DOCK2 PCDH1 CPLANE2 CDX4 TM2D1 PARL FMO3 CLDN18 MED13L GTSF1L ENAH MAPK8 ZNF280D INSIG2 CYP2A6 ADRA2B PGF MLST8 ZNF500 ABCC8 COG2 FAT2 YTHDC1 SPART WFDC10A KRTAP5-9 CASK MAPK8IP2 INSL4 SH3BGRL3 TMEM169 RBM15 EMC8 WASHC5 PRPSAP2 CNOT6 MLKL KCNC1 FKBP6 GUSB TM9SF1 GJD2 AP1M2 GFPT2 SCRT1 MON1B SMAD5 CACNG8 CCNP SPTLC1 INTS12 CMBL SMPDL3B CD5 ZSCAN31 GRIA2 CCKAR STH CYBB ZNF44 MGAT5 SERPINA4 DNTT CTCF MAN1A1 ZNF607 TRIM10 UPF3B VAMP2 WRN TP53AIP1 AHNAK MTHFR LARGE2 FRS3 SHH NPAS3 ARSD ZNF276 ZNF480 SPATA25 HYCC2 ITGB3BP LRRC15 ARHGAP32 CDV3 HHLA1 NUDT16 BAG6 GOLM1 LEPROT ZNF462 GKN1 RNF180 GPR34 PIP5K1C PTCRA ARHGAP45 COL6A1 SLC22A6 PCDHGB6 PDE6G OR2T11 TGM1 DENND5B FUT9 ZNF419 AKAP13 RPAIN DDX3X RPL4 DCUN1D2 WBP2 OR12D2 MICU1 PSMD9 ADNP2 CLCN3 DENND2D BMPR2 ABL1 LEO1 IL37 MRPL53 ZFP1 COPZ2 RFX4 CYP3A4 OLFML2B CIMIP1 TJP3 OTUD1 PSMG2 PNRC1 DDAH2 ADAM32 SLC19A2 DDX27 EEF1AKMT3 CLNS1A NFYC FGF11 ABCA6 TSSK3 A4GALT AKT3 BTNL3 PLCG2 TEP1 KCNQ4 CNBP A4GNT TBCE CST8 PLG ADARB2 DDX59 FANCA CDC25A TADA1 MPZ ORC5 NALF2 KLF12 EPHB1 FAM110A MEF2D GJC2 AP2A1 ZFP69

Column: 41419_2023_5788_MOESM3_ESM.txt--Unnamed_132
Caption: on five independent GBM expression datasets for all the human TFs [33] (Supplementary Table **S2**)  Supplementary Table S2
Genes (814): RHAG SH3TC1 TSHZ1 JADE3 TRPV4 NXNL1 ZC3H10 ARFIP1 E2F1 LTBR STAMBP ANKRD13B GZMM TAF6L KDM6B NXPE1 OGFR ZNF416 CLDN4 REXO4 NAA50 CACNA1E LHX5 PRPSAP2 SMARCC1 LIAS NKD1 UBXN1 SSR1 ADAM10 OR1S2 PAX7 CD69 TUT4 ZNF211 TACR3 OR10H2 ZCCHC2 GPR173 CFAP58 DEK EPN2 WDR89 PRKRIP1 IL6 DOK4 SNPH ZC3H4 LRRC32 CPSF1 ZNF146 FCRL1 RNF123 EBF4 PGC SEC61G SDHD HSPBP1 S1PR4 DUSP2 OXA1L STX16 TMEM97 CRK RBM20 KCNJ1 NSD3 SMTNL2 ABCB11 ZNF140 DDX23 ZNF606 ZNF141 VAMP5 RSL1D1 SERPINA6 C19orf44 DCTN1 ASF1A CNTROB RPUSD2 GNAS TAF1A ZNF45 RAB27A PARK7 COL11A2 FBXO24 CEACAM7 SMIM8 ZNF510 FPR2 SGSM1 PRG4 KLK3 ZRSR2 CGA FTCD POLI HSPB7 MAPK14 GPHN NIPSNAP3A MINPP1 RNF114 ADHFE1 TMA16 SLC27A1 MTURN NFKB2 CALD1 ZNF280C LBR FOXB1 GPR27 CDKN1A LYLDT1 HDGFL1 AGT HUNK SSBP4 BAG5 MORC1 XIAP MTAP TRABD KLK11 ZNF540 NSL1 PRXL2C MCM3 KPNA6 ACAD10 ZNF595 SERPINB3 STARD5 NCBP2 SNAPC2 IRGC ZNF808 CPLANE1 PDPK1 CYB5R5 CEP78 CYLD PCOLCE H1-5 NFE2 ZNF20 VAV1 CARMIL2 TRAPPC12 WEE1 CD14 BORCS6 ZNF875 RCC2 PLEK CRX MTERF1 CACNG2 RBM4B PIKFYVE COL17A1 RAB20 CXCR3 SENP8 GADD45A EHD1 PATZ1 VTN CEP57 ZNF700 ESRRA SGCG PTCH1 ZNF607 HRC MED17 PBX1 ZBTB43 TMEM255B BCKDK ATP2A1 CAPN7 APBA2 HCN3 ARLN FCER2 LSM14A PRSS36 RNF8 ZKSCAN2 IQCF6 CSHL1 SGSM3 KHDRBS1 ZFHX2 OR2J3 KRABD2 NLGN1 RANBP10 MDM4 SAMM50 KAT6B PTPRJ ZNF285 GNLY TARDBP CAND2 CADM1 PAPPA2 PHF21B TRIM31 IL17B RIOK1 SLFN12 DTD2 CLPTM1 GATAD1 DBNL ASPM OPN1SW ALPL ANKRD26 H1-1 AOX1 KIF21A RNF38 TMEM109 RBM25 RNF135 BTAF1 CHAF1B FGD2 FAM222B EFCC1 KRT7 NKRF ZSCAN9 BBS9 PID1 STOM TRO PDCD1 NIPSNAP1 PLAGL2 CFAP36 PNCK OR51B5 IKBKE RND3 HNRNPK TRMT61A CYP2B6 STMN1 ZNF599 ZNF85 CCNF BLOC1S5 TPR L1TD1 FAM124A ZNF112 NXF1 RBM15 ZNF34 C4orf46 SAFB2 FRMD4B PRDX5 SPRY4 CDC25C ZNF558 GAR1 RHEB SSX2 USP28 SPON1 DNMT1 LILRB5 NTAN1 GBGT1 ZNF462 HLTF SDSL GASK1B GSTA4 TMOD3 SLC19A2 ZMIZ1 CDC42EP4 SPINDOC MPV17 DDX55 RWDD2A NASP ZFP69 SIX1 RAD54L HAND2 GPLD1 ADAD2 DSE KLK8 LRTM1 ZNF454 MEX3D GORASP1 FOXN1 GINS3 ADARB2 RHOT2 RUBCN MMP9 RBL1 ZNF280A SHC2 SEC11A TBL1XR1 SPIRE1 H3-3B TPX2 CD6 ARTN DPY19L1 SOX21 PSG9 FNDC11 VMA21 UPK1B FNDC3B ARMC5 RDH14 SUSD3 ABCA5 RBM41 SOX13 ORC4 SRSF7 ARK2C RABAC1 TCEA2 MAP4K1 TP73 GTF2A1 CCDC174 BAIAP2 MIS12 ABCG5 FAM76B SRRM4 SART1 PRG2 SIRT1 NPHS2 RPL5 NPAS1 SPTLC1 FOXH1 SERPINB10 SCAF8 CNIH4 SPTB CTPS2 PGBD1 ARID4A ADAM11 VWA8 ZNF57 VWA3A FERMT2 CCDC172 CREBBP MEGF8 XRRA1 PCIF1 SPDL1 EMILIN1 GMEB2 CYP27C1 NEGR1 EXO5 FPGS TRRAP KCTD17 ULK3 LINGO2 SLC35A1 DSN1 DDAH1 URI1 NUTM1 TRMT13 KLK2 SLC25A15 WNT6 MED1 KCTD4 IL11 BICRAL APOA1 REG3A ACSS1 PTGFRN SART3 DNAH7 SSTR3 LRRC47 SIGLEC9 ASIC2 FRA10AC1 EGFR ZBTB38 XRCC2 TRIT1 IGL MMP17 TGIF1 KCNT2 DNAJC19 SLC45A3 ZNF236 LPAR5 FBXW10B ZNF680 MGAT1 GJA3 CCDC86 ING1 SIX5 LRRC8E RBM34 CDK16 USP6NL ZNRF4 UQCRC2 UBE2D2 OR8H1 TEX10 OR4A15 HNRNPU MTA1 INTS13 FGF18 VIPR2 ZNF10 ZBTB35 RAI2 NOPCHAP1 CEACAM5 BRWD1 DHRS2 FKBP10 ZNF33B U2AF1 HNRNPA3 TTC38 KIF3A SERPINA2 MYO10 ZNF439 PTPA HUWE1 SP4 NOS1 SPIB GTF2E2 COPA BRD8 TUBGCP2 NCOR2 GIMAP1 CHODL STAT5A PMPCB STIL SLC46A3 FGF22 P2RX6 ZNF770 OR10H3 ZNF44 PLA2G4B CTSE MISP RNF20 CHST5 ZNF837 TMED2 DDX54 POFUT2 WDCP FGG TP53TG5 ATP11B LIMD1 MKX ARSK NKIRAS2 RAB1B SAYSD1 GPRC5D RIPPLY2 STK38L RIN1 OR2J2 A1CF PROSER1 EIF3E MID1 PDZD7 SF3A2 PMS1 MSLN CSPG4 HTT TMEM106A CBX5 CCL21 MMUT DEXI RAB22A ZNF239 POMT1 TMSB10 ARSL PCNT CACNA1A KLRC3 RBM7 VPS33B TNNI3K AP1M2 POLB SLIT1 RAX UBAC1 POLR2E CLNS1A CEP112 DNAJB9 HLA-DPB1 RAD23A SORBS3 TM2D1 ITGA8 SPINK5 NEU3 STAP1 VAV2 COPS6 SYNGR4 TSPYL2 KPNA1 AGGF1 SRSF5 S100B PUSL1 ZNF519 MT1HL1 TGFBRAP1 MED14 TUBB2A SGMS1 PTGER1 FPR1 YARS2 KPLCE MRPL17 AGXT ATXN7L1 ZNF707 DRP2 FBXW2 FOXD3 WDR3 FOXC2 FEM1B QRICH2 IL37 SYT16 PIAS4 CCL22 SCAPER PCBP3 PRKCSH DMTN ZSCAN20 ACTL7A TRPM3 ZC3HC1 CFLAR MLN ZFYVE21 SOX8 TMEM158 LCK ZNF711 ASAP1 DIPK2B TYMS DSCAM FANCA CST9L ZNF579 ZNF224 ZZEF1 KCNH7 USP47 MYO1G AASS LTK IL6ST HOXB9 PAX4 TPPP2 STK25 C1QTNF12 CST11 TLR1 SLC7A6 SUGP1 GNA13 NOVA2 PLA2G2F FAIM2 BAG1 GTF2F1 UBE3A P4HA2 ZNF574 CD164 OAS1 SH3RF2 NSUN6 UCN3 FBLIM1 SPPL2B DSPP ZNF500 RAB34 GEMIN6 DUSP22 DLX1 EIF4EBP1 C6 SSX1 MAP3K3 FOXL2 NT5DC1 RALGPS2 SEZ6L PIK3IP1 SKIC3 RNF19B ENTREP3 RAB4B PTPN9 CPN2 TSEN54 CEACAM21 ZNF177 STING1 TMEM61 ZER1 ERC1 DNMT3L SS18 DUX1 PKNOX1 PRKACG CD3G TBP HADHA EFNB1 CXorf38 ZNF430 RAPGEF1 NRAP ANKRD27 GFRA1 PAPOLA ELK3 RPL37A MAP4K3 SMAD6 MELK KLK10 SIX2 FOXN4 ZNF605 NAGPA SMPDL3B ADM KDM4B AVP LMAN2 TIMM50 CBY2 TSPYL1 UBXN7 NEUROG1 PDCL RIOK2 CENPC DIABLO USHBP1 GHRHR DLG1 ZNF280B ANG CTDSPL FAM3A MAGEF1 TEX15 PPM1J MAL ERF LUC7L3 ATF2 TEF TSPO2 CRH CFD NCOA1 CLIC5 LY6H GRSF1 MERTK PAK2 SPTLC3 RNF31 CXCL16 ANO4 FASTKD5 SCAF1 POU1F1 GLYAT LARP7 GLP2R ADM2 SET SPATA16 ZNF25 PRDM1 KDM2B MUC3B CASKIN2 DIO3 SIGLEC8 TRIM29 NECAB3 STAR CRISP1 SYT12 TOP2B DDX42 CDH15 C1QTNF4 EHMT1 SLC16A9 CRAMP1 TMED10 XPR1 POPDC3 PLEKHG6 ZNF677 TULP4 POU3F1 CXCR5 ZBTB7B KATNIP WDR74 PSMC4 GRM6 FBP1 GUCY2C FUCA2 EPHA1 CCAR1 ATPAF2 EPB41L4B ASB9 SLC9A6 ITPRID2 GPRASP3 ZNF234 ATF7 KCNV1 RFX1 SGO2 TYW3 GP2 GNG13 ANKLE1 GPD1 WFIKKN1 TRA2B ERCC1 DEDD2 MC2R ADNP2 ADRB3 P2RX2 SFRP4 SLC25A37 DPF3 CEP162 E4F1 OAZ1 SIN3B ZNF287 TMCC1

Column: 41419_2023_5788_MOESM3_ESM.txt--Unnamed_133
Caption: on five independent GBM expression datasets for all the human TFs [33] (Supplementary Table **S2**)  Supplementary Table S2
Genes (803): MLXIP GPR52 NPR2 OR4X2 SLC27A5 OPRM1 ULK1 METTL3 PTMA MED16 MAGEA10 PSPC1 IGLL1 SAMHD1 ZNF536 ELFN2 TAOK3 INTS5 AXIN1 PVR P4HA3 MTRES1 S1PR4 ZFP37 AHDC1 TRIM3 LIN9 STMN3 RBP7 DONSON GLYCTK ZNF266 PATZ1 SLC19A1 LRRC37B B3GNT5 SEC63 FOLR1 PCDH8 CDK8 ADH1B FOXI1 CCDC70 MSMB PIP5K1B ILF3 ZNF566 TSPAN7 IKBIP KCNG2 PSMD10 NR2C1 GTSF1 TAF1L FCER1G PRKD3 SMC3 ZBTB6 SACM1L CRYGC ZNF75D BTNL3 ARHGAP45 DGAT2 RHOQ CCL25 SYCP2L NXT2 EIF4E3 GBE1 ASCL2 TAS2R7 ATP5MF PFN2 MLN ALOXE3 LPP GFAP SEC13 RAP2B CAVIN1 ZNF19 SERPINA4 G2E3 SLITRK1 PDE4C GPR18 OLFML1 VPS37C C19orf25 ZNF837 PRAMEF11 NXF3 IVD TSPAN3 TTC17 EP300 UBOX5 METTL25B ATP2A3 CEACAM3 CYB5R1 PHF3 MORC2 KLHDC2 GYPC NLGN4X FANCD2 SCGB1A1 NKAIN2 ZNF30 AFF4 CRYBA1 HNRNPUL2 GCKR PARK7 ATG4B IK MAPK8IP1 CMTM7 OR10J1 VAX2 PCDHA5 SULT1A1 ZBTB39 ZNF800 PIK3CA DENR NOL11 CALML6 FNDC8 FAN1 ESR1 F2R GIPC1 MISP SMAD6 NXPH1 TBC1D2B PMS1 TRIM35 SNRNP25 ZZEF1 TMC8 FREM3 SFRP5 SYPL2 ERMARD CYP46A1 ART1 IVNS1ABP EPOR LRRC74A ZNF570 CDSN UTP14A CARS1 ASB3 SOX12 PYCR1 HSD11B1L ARSK ALG13 SOX11 GPATCH11 PDE4A SLC29A1 FZR1 SLC6A11 JADE3 ESCO1 GALNT2 SACK1D SENP7 POLE NOAZFP ZNF562 ZSCAN18 NFIA ITSN2 STK25 ACVR1C AGRN POR SHD SAXO6 AGBL2 CDC73 UBXN1 GABRQ FCER2 COX15 ZFHX3 CDC20 FSAF1 PTGS1 TACR1 ACSM3 PHYHIPL SCN2A COG4 VASH1 OR7E24 LMO4 GARIN4 CNNM3 BRAP CBLN1 ZNF296 SLA2 PELP1 IRF9 SLC5A10 ADIPOR2 DRD2 GOLIM4 FUT2 TMEM243 LAD1 GLUL DNASE2 CDHR5 HSP90AA1 CREB5 ELK1 EDAR RAF1 POFUT1 TFE3 ZNF326 CYP17A1 CACUL1 ADGRA3 IRGQ EPS8L2 GNB5 PROKR2 XPO1 CAPRIN1 CHMP6 PNPLA5 GART ZNF138 CNTLN LUZP4 NOCT ZFAND3 ARPP21 UPF2 UBE2N NHSL1 ZNF107 DNAJC28 NRL HSD3B7 CCT8L2 ANKRD13B HSPBP1 PAX3 LDHA ST3GAL2 PPP1CC EDIL3 TRPM3 PAXIP1 M6PR SRSF2 ATP6V0A2 NEK9 CYB5R4 ROBO3 NEUROG3 PCDH12 HYDIN USP42 MYL9 PHF6 HIVEP2 TUB UBQLN1 MAP3K12 SCN10A IFITM1 KMT2E CLNS1A RAD54L2 BAZ2A CPVL NKX2-8 RC3H1 MST1R FAM241B C1R RFX4 SLC33A1 ATP8A2 CDAN1 ZYX ANXA1 ZNF683 MAX STX4 CKAP4 BEND6 POLR3E SLC35A4 TYW5 DKKL1 TUBAL3 DCAF7 NELFB MANEAL EXOSC8 EDN2 SUGP1 DMWD ZNF229 SEMA4B SMAD2 MTMR9 EPHX3 SRRM2 AKAP11 SLC22A1 ZMYM4 CEP44 RPS3 TBX21 ZNF532 CSNK1A1 LHX4 GZMM VIPR1 CCL22 WWOX SLCO1C1 CALB2 IMPA1 RBPJ TOMM70 RIGI ORC5 ROMO1 ZBTB43 MEGF8 CDCA2 ENPEP CAMSAP2 SART3 MTPAP CD44 TCERG1 ASNSD1 KPNA5 TFF1 DDRGK1 EGFL6 ZRANB2 H2BC3 FLACC1 WNT10B ZNF283 GPR143 GNMT EHD1 AANAT CRTC2 PBX1 HOXD4 P2RX2 PPIB FSCN3 DENND5A ICOSLG HRH3 CTDNEP1 CCL24 PRX PRAM1 FGD1 SRF SLC7A9 NFE2 STAM2 TRIP6 DENND3 CCN6 ZNF596 HHLA2 PCDH17 EIF5A USH1G BMP10 LCN2 USP30 MYH15 ARID1B GON4L SMURF1 MAZ PYGL SF1 STMN2 ACMSD SETD1A TYRP1 CHI3L1 WAPL TBKBP1 TCIRG1 UNC13A FAM81B GKN1 ZNF135 PPP3CB PTCD3 XAB2 ZBTB17 CRYBB3 LAMA5 ZNF20 SEMA6D MEP1B FOXN1 MXRA7 TGS1 CD96 TRAM1 HTT SH3BP1 CMYA5 BHLHE41 TMEM38B OMP SOX15 RFTN2 CDK6 RPL27 RFPL2 MVP PDE10A TCL1A YAE1 TMEM151A PTPN12 FAM171A2 PFN1 THOC2 WDR59 ZNF541 KCNJ3 RO60 UPF1 ACTL6A STAG2 MTNAP1 DMBX1 GPATCH3 CBX4 WFIKKN1 GLRA1 IDH3B IL13 ADAM2 CRYGA LUM KRT12 YIPF3 RTEL1 ZNF275 TOB1 MAML1 FERD3L COPE CAPN7 MRPS21 DLX2 DSCAM DDX21 TAF8 KLK5 PDIA6 RLN3 MRPL45 NFKBIB UBE2Z SRGN SERTAD1 COPZ1 FAM89A ABCG5 SLC35A3 ZDHHC20 BBC3 SLIT1 CTSC SLAIN1 TSNARE1 DFFB FLVCR2 ADAT3 TCHH CYP4A11 TNPO3 TBX1 NPPA NFKBIL1 GLRA3 SAFB MBP ZNF551 DDB2 MNX1 DMBT1 MUC7 FAM110B FOXD3 ELAPOR2 PLOD3 MCM4 LIM2 RANBP6 SEC24B ELOVL5 PCBP2 NUP160 NRAP CHRNA2 TMPRSS6 SPINK2 MUC2 CLDN7 BPTF TNK2 PIGR WDR83 ZKSCAN4 CTTNBP2 PDLIM1 H2AP SEPHS1 SCN3A FABP1 IER5 SORBS2 PLXNB1 H4C2 CLEC4A OR8J3 ZNF684 CCNL2 TLR2 CHMP7 ZNF24 SLTM PPP1R16B MEF2C KIFAP3 KDM4A SARDH RAI14 TMPRSS15 ADNP2 SLC38A6 TBCD EMP3 PLP2 RBMS1 PLEKHG6 ZNF500 STARD5 DDX31 HAUS2 ZNF439 RAPH1 RNASE4 CSAD SNRPD2 ZNF175 CMA1 MAN1C1 C1QB CHTOP UNG UBE2E3 TAB1 IFNAR1 FGFR1 MRPS22 ERP44 IQSEC2 SPATA16 CCDC97 DHX29 PKD1 BRD8 ZNF782 ZC3H11A DDX5 GARRE1 GLCCI1 CLCA1 PCBP4 ZNF200 SBNO2 KLK11 KLK13 FAM177A1 NBL1 ZNF445 TSPYL6 SLC16A14 SERPINB13 MUC5B APEH MC3R MTRFR CD5 ZFP69 KCNH8 LRRC40 SCGN GNRH2 TWNK ADH5 IL36A MIER3 NCALD DROSHA DTNA HEXA DUSP4 ZNF280A LHB SYNGR1 PAX4 ETNPPL ZNF302 KATNAL1 SAP130 MMP8 HAUS6 ATP2C1 ZBTB24 SMAD5 GPR173 IRF3 SPIRE2 KLRC3 CYP2W1 BANF1 SLC7A11 KANSL2 ACVR2B ZNF263 USP51 KDM1A FBXL8 MMP9 SLC22A7 TIMM9 SLC27A2 CNPY3 PYGO1 FAM111A SLC26A1 NBPF10 OAZ2 PRPF19 ZNF223 MAGED2 CFAP36 RNF138 CALML3 PRKX RBBP5 GLYATL2 ZNF41 HHIPL2 SEC61A1 TSKS ZNF585A HAL FGG MSN MAP2K7 SYPL1 PCMTD2 PDHA2 HFE FLRT1 NR1I2 OR52A1 DPYSL3 SUZ12 PAICS MEX3A FAT3 THAP8 TM7SF3 BPIFB6 SOX1 KRT32 FUT1 CFAP206 GSPT1 CLDN15 STARD9 HMGCS2 VAV1 LHX9 SLC16A3 TAF5 CRISPLD1 LYSMD3 HOXC12 HNRNPL RNF185 CSRP3 RANBP3 TAF1C TSPYL2 IL17B ZNF197 IKZF5 KLF15 PPARGC1A PIP5K1A FBXW2 ANKLE1 OSBPL7 SIAH2 RXFP2 TMEM131 HNRNPD AVPR1A IP6K1 ZNF441 TSSK6 APOA5 RAB18 DNAH3 MED13L TXLNA DNPH1 DSG1 LIN54 UTP6 BEX4 SLC27A1 RCN3 THRA EIF3D LRCH4 TESK2 ZNF45 FAIM LDLR OAS2 GGCT THOP1 TMEM184A HP1BP3 PGM5 CD70 RPGRIP1L LDB1 OR2H2 RABAC1 KBTBD12 SDR16C5 RAB32 NFATC3 COMP PPP4R1 SGSM2 APOC3 SIM2 ZNF280B ZSCAN9 GDE1 RSF1 PROCA1 TFF3 SSRP1 NCOR2 ELN KLRG1 APLNR WDR35 SULT2A1 RLF NBR1 DNHD1 ZNF529 CCDC66 LYZL6 SMG1 ZNF770 IFNGR2 SMAD1 CDIPT ZFPM1

Column: 41419_2023_5788_MOESM3_ESM.txt--Unnamed_134
Caption: on five independent GBM expression datasets for all the human TFs [33] (Supplementary Table **S2**)  Supplementary Table S2
Genes (821): PTMA ACKR3 PKM PAXIP1 GRN ZFX R3HDM4 LAPTM4B ZNF281 SMARCA4 KLK2 TAF5 CCT8L2 FOXE3 FHL3 CISD1 RBM38 BAZ1B RRN3 LRCH2 PATZ1 FUT3 NPB TRMT61A FOXG1 SQLE PCBP3 COPS5 BRIX1 ELP5 CASC3 UBP1 SEC61G AMDHD2 MRTO4 TRA2B HSPA2 TYMP ATP2A3 OR2Z1 NFATC4 NRSN2 SV2A PRR16 GHITM TACSTD2 EPHX1 MYOM3 CD7 BRCA1 TRIM39 ERI2 ZIM2 CRH SEC14L5 BCL2L10 FURIN ZDHHC22 ZNF212 PELP1 MDGA1 GSTM5 BPIFA3 PPM1D TRIM24 LILRA2 HCN4 CTCFL CYP1A2 IFIH1 SLC7A7 OR13D1 OSBPL6 EGFL7 PRICKLE3 PKN2 ALPP PAICS HSD17B1 ENO1 GTF3C1 GIGYF1 CPLX2 OR51A4 CALN1 RFX2 HNRNPA0 TBL2 PPEF2 MRPL39 CARS1 QRICH2 CREB3L2 POGZ KLK12 ZBTB35 SARDH ADAM2 PPP4C LMCD1 VDAC3 TAF1A CRTAC1 CASK OR2S2 EVPL ALDH3B1 PHF13 HLF SLC67A1 LGALS1 MTERF1 POLR2A PLEKHF2 SOCS3 CREB5 UPP2 CABP2 SLC25A36 TRMT2A TUT4 GLP1R PSMA2 ZNF696 PTPRH GPX8 ZSCAN9 TEKT2 SEMA4A NSL1 CSDC2 UMOD PRPF38B CLCN5 MYC PDE6A IL6ST FBXO42 EIF4E SLC6A7 ZNF74 CLDN9 TGIF2 FOXA2 UBN2 ADNP SMIM21 ALDH1L2 RICTOR ADAM30 HTRA4 RPS11 HES6 DDOST ZNF524 HMGN4 CDCA5 GRK3 CSN3 ME1 TFAP4 TBL1XR1 PRPF8 SMG1 MASP2 TLK2 ZNF382 WASF2 GCNT2 CNOT3 RCBTB2 FGFBP3 HDAC2 SERPINB13 CARD14 MMP24 MYH13 PAX7 CYP2A7 RDH10 ADD3 PCGF2 MAP7D1 EFCAB14 GFRA4 OSBP2 DCLRE1C H4C2 BRD8 ZFP37 SNX15 POLR3C ARHGAP18 TDRD9 CDSN CSNK1D H6PD TSC2 FOXN1 BICRAL TTC22 CNP PLOD3 BRF2 RARS1 OLFM1 ECHDC2 SLC4A1AP U2AF2 OBSL1 RBFOX2 CYP11B1 TMEM106C SOX5 SPATA31G1 CLEC5A STH SULT2A1 CFAP45 KLK11 ZNF260 RNF103 FKBP8 ZNF223 USH1C DSCAML1 USP19 MAOB THRAP3 CDK5R2 NSMCE2 KCNG3 ZNF573 SERGEF CCL20 VN1R1 WDR45 TPD52L2 CAVIN1 ZCCHC12 LRRK1 TUB SIVA1 ERMARD RBP1 PLCL2 RFPL3 PES1 OR10J1 SERP1 DDX41 CNTN3 LYZL4 KRT83 RGR EPSTI1 MYT1 PODNL1 TSNARE1 CACNB1 ANXA2 ASPHD2 PASD1 SAT2 GCNT3 RFTN2 SLC34A3 SYDE1 RPAIN SPACA7 C1R ZNF559 ZNF92 NR2C2 FAF2 METTL25 FUT2 TWF2 PLCD1 RAVER1 U2AF1L4 FAM13C ZSCAN21 DARS2 IRF2BP2 SGCZ ZNF652 POGLUT3 RAX SPMIP8 KCNJ5 SBK1 CNTLN PIK3R5 SMYD1 ZNF234 COX11 VASH1 ASF1A PFDN5 TMEM63C FRAT1 ZKSCAN4 HPF1 RARA MEF2B ATF5 HMGN1 AMHR2 TMEM132B ESR1 MAGEA11 ZFP64 ZNF205 TEX13B SERBP1 JUND SLC8A1 CXCR5 WDR81 STARD10 MUC5AC TYW5 ZNF410 GPR3 EPHA3 H4C4 PPP6R1 ZNF563 MAPK8 PLRG1 POLRMT NLK SF3B3 SCAND1 IER3IP1 PHKG2 SNX3 CEP192 BTNL8 CD300LB ANAPC4 GRPR GCA CDK13 FOXC2 LDLR CORO6 SGK3 CLDN6 ADAM7 RHOT1 JPH4 CLK4 FSCN1 PLA2G2D PDPK1 LHX3 SOX4 P4HB TARBP1 RIN3 TSPAN3 MROH7 GUCA2A FCN1 EGR4 NPRL2 TTC13 DUS1L TEF BICD1 MEOX2 PEX11A PCDH19 RASGRP1 HIF1AN MTMR2 MLXIPL USP54 NPPC SLC10A2 CNOT6 CREBZF C1QA GTF3C5 RIMKLB SDK2 CD6 UBA1 TRAPPC12 OLFML2A NOP56 GSR IFFO1 SFTPC TAF8 KIF14 TMEM182 USP42 SYN3 DOK6 GTSF1L TNIK EFNA2 NRBP1 TTYH1 ZNF85 TAF15 ST8SIA3 FOXN3 NUDT11 MYBPC2 EVX1 DHX29 ACMSD MSL1 NUP85 TRIM9 BMP8A CSTA MPDU1 E4F1 RAB11FIP2 AMPD1 THUMPD1 CEP120 TNRC6A CEBPZ CCKAR ORC1 MYO6 PRSS55 ZNF99 SH3BP4 CHI3L2 RSF1 REG3A PTK6 XYLB MCM7 SMAD1 CDC34 MAP7D3 RBM10 SLC30A5 ESRRB AP2S1 ADM2 HS2ST1 GAS2L2 TCERG1 LIPT1 DHRS12 SCAF11 PPTC7 GP9 CEACAM7 ZNF18 NUP35 GNG7 TTC12 YJU2 PPP1R13L KCNS1 FST TP53TG5 ATP13A1 KANK3 PDSS1 KDM6A CNIH3 ALMS1 ZNF397 LSM1 RANBP10 PAX4 TRARG1 ABO ZNF75A HIP1 WDR45B PCYT1B BAG6 DNAJB7 CLDN18 IZUMO4 PDHX STRN4 COX18 TOPORS ZNF625 ACSL5 HMGXB4 NOXRED1 PLIN3 REEP3 SLC25A17 PSMA7 L3MBTL1 SLC28A2 LY9 SPATA31H1 COPS7B POLB SCN2B FBXO32 FCGR2B ADRA1B HDGFL3 MICAL1 LCA5 MYO7A CSF3 TTBK2 DNAJC2 NFATC2 SLF2 ZNF708 FGL1 CXCR6 DIP2A ZNF273 LRRC28 RBL2 NEK1 C9orf50 GNB2 MUC16 TTLL5 USP20 MEX3A SLC45A2 PPP4R2 LILRB3 SHMT1 GP1BA CDV3 VWA3A GIPC2 ZNF644 MGP FOLR3 ADRM1 ZNF333 ZNF660 G2E3 SCYL3 CCR3 GRAP2 SERPINB4 HERC2 ZNF3 F8A1 RWDD2A MTURN NHLRC2 GIMAP2 NRBF2 ZNF197 ODAD4 JPH3 STK3 TMEM178A ITGA2B OR3A2 CRY2 ZFR2 HLA-DMA SPATA20 SPATA3 ZNF839 LYPD3 TAB2 MYO1G NPTXR SLC35F4 ALDH3B2 TEAD2 MRO POGLUT1 CCNT2 WDR62 NDST1 ATP6V1B1 AMN GIMAP6 ZSCAN12 ATPAF2 TMEM109 LSS NSD2 EIF4A1 MESP2 SQOR KRT3 QNG1 SF3B4 ATXN3L AP3D1 GRAMD2B MAGED1 ZNF195 ADGRV1 NFIX CCNF LCN2 FRK ZNF292 VPS54 GSDMD ZNF83 AHCYL1 TMT1B DND1 ZNF202 SNRNP40 B3GNT6 BMS1 RLN3 FRY ICE2 DNAJC7 SETDB1 YTHDF3 GLA CD8A PCF11 SPRR1A SGCE PIGR MYH8 PSMD5 GRIN3A GABRQ THSD4 CFAP206 ITGA11 MAMLD1 NUP88 DDX6 UGT2B10 LCT DCAF7 ZNF302 JUN STX17 COA1 CHRM2 TRIM31 ALOX5 MBD3 VRTN MIB1 UPF2 ZNF227 NTRK3 CHRND EFHD1 KDM4A SLC27A2 MYO16 PAQR6 RASL11B HCAR1 CHAC2 GTSF1 SAMD15 ZNF136 CCDC125 ZBTB5 POU4F2 FAM186A MMGT1 MTF2 BMP1 STK11 TMED4 SPINK5 ALDOB ZNF721 A1CF NOL10 TGM4 ANKHD1 SOX2 SOAT1 EBF2 PHACTR3 CD79A SMAD4 ZBTB39 POLR3B ELOC IBTK S100A1 VBP1 SIN3B KRABD4 LACTB STAU2 DYNC2I1 RBMS1 PARP6 THADA MAPRE3 AMMECR1L GALNTL5 KNDC1 EPS8L3 IBA57 SLITRK2 RPS4X ZCCHC10 PGLS TRMT13 PLEKHA6 JRKL IL23A SEMG2 DOK3 SGCB BTBD17 AVPI1 FUT1 TMED10 ELAVL3 PON1 TSPAN10 C6orf136 C6orf15 SLC14A2 TGM1 PHF20L1 CDT1 H1-5 ALPK1 PRKRIP1 GABBR1 TSPAN18 NPAS1 FGFR2 ZNF609 DEGS2 PRPF38A DMTF1 BICD2 MSC LARGE2 CASP1 CRTC1 ZNF502 MAT1A XPO5 NUDT21 PCCB ADHFE1 GPR85 FOXD3 ABCA7 GPR84 PHYHD1 OTX1 NR5A1 SLC9A6 LIMK1 CTSL LPAR1 ZBTB1 OVOL1 RAX2 MTHFD2L FOXS1 SEC31B CHRNA10 EFS CRX MTHFS CARD19 KIF5B MFF UBAC1 KDM4B DDX46 RSL24D1 ADRA2B MCF2L2 FEM1C ZNF610 ZBTB38 KCNJ14 HELQ TP53I13 DHX57 GPR34 DNAAF3 ZKSCAN3 ZNF783 GNRH2 DBI DEFA4 EXTL3 THRA CPA1 SYNJ1 PUS1 TFPI2 ATXN2L SLC25A42 MARCKS TUBB8 RAD51B IRGQ RBPMS SAMD4B AMELY AGT FNTB DNAJC4 PYCR3 ATXN7

Column: 41419_2023_5788_MOESM3_ESM.txt--Unnamed_135
Caption: on five independent GBM expression datasets for all the human TFs [33] (Supplementary Table **S2**)  Supplementary Table S2
Genes (815): ATXN7L1 ZNF148 USP10 ENG UNC13C VAT1 AKAP7 PHYHIPL TBC1D10B VPS39 SPRR3 DELE1 ZNF620 PIGL ZFP14 CAND1 COL7A1 ZNF277 NPAS3 MTREX FZD4 MSL1 SAXO6 H4C7 CAPSL HNRNPR FOXG1 ADAM30 TBL3 TUBGCP3 LGALS13 ZNF584 ZNF335 TNMD MMP24 FNBP4 UIMC1 IL1RN REM1 CRLF1 DBR1 CYBA MAPK8IP1 VASH1 TFPI2 ZDHHC18 SOX13 FAM110D ZBTB22 TTC33 ADRA2B CTSG AK2 RGS4 LHX1 NIPBL REG3A SUGP1 PES1 DYNC2I1 PYY ALX4 ZNF275 LY6K SLC52A2 CTRC NPR1 EIF1 CTCF PAPOLA LRRC37B EDRF1 PSMF1 DOP1A HES6 CCAR1 OR4D5 SLC39A3 RDH16 CIART HES2 NFYC LRRC45 FAXC POP5 MLANA CRISP2 CNOT6 KCNN2 CALML5 EVPL FUT3 RB1CC1 VEZF1 SP100 ZBTB2 CASP2 OTX2 CKM CD79B RAX2 STMP1 ZNF704 FCER2 RASSF1 UGT2B11 DZIP1 TJP3 ATP11B TRIM33 NPY1R TRIM31 DUSP10 CFDP1 NPPC ZNF10 NSMAF PLCG1 GARIN4 FASTKD3 MEF2D SBNO2 EPS8 ACTA2 UBTF SERPINA10 SLC19A1 PDCD7 CDKL2 SKP1 VTI1A PLEKHG3 CNFN RAB4B MAP3K3 H2AX TNC NELFA REEP4 DNAH3 MLST8 PDX1 LRRC75B SKIC3 GLMP MTHFSD ST8SIA2 HCRTR1 MYOM3 VPS45 PHF1 REN CAPRIN1 TSEN54 CHCHD10 RASGEF1C CYRIB HDC ZNF567 PHOSPHO1 INO80B BDP1 PCDHGC3 HEXB ZNF572 GIN1 MEX3C ZC3H6 FMNL2 TMEM169 UTF1 FXYD7 C22orf31 TTF1 SLC45A2 CETP KAT6B CYP3A7 RIPK1 GBP1 ADGRG1 CTDSPL ASCL1 SEMA6A UCP1 RIOK1 ADAMTS12 PM20D2 R3HDM4 ZNF91 TARBP1 BRD3 H4C13 NFKB1 FARSB ZNF16 ZNF93 CASKIN1 BUD13 ELOB SPN AASDH PHAX CENPE SIAH1 LST1 MMP1 PPP2R2B MORN3 RC3H2 CDC20 PRDX4 KATNBL1 KLK13 ZBTB39 MARK2 PRM1 EXO5 TUT1 DNAH9 ZNF417 DYM SH3BP5 ANGPTL3 ARAP2 SAP130 SLC9A8 MYH14 MORN4 STT3A G6PD CDC25C WDCP PIWIL1 TAL1 TRIM25 STIM2 SPI1 CFAP410 SRPK2 FCSK PATZ1 CAVIN3 CTSS GOPC RAB11A PABIR3 MTERF4 XPO1 CCDC63 EFNA2 SMC4 HNRNPDL TAF2 GTF2I CYFIP1 GFI1B SLC5A1 FGF18 MMP14 CTSE OTUD6B PURA GPR82 ZNF404 CMYA5 H2BC3 SCPEP1 CDPF1 TIE1 RADX KDELR1 PGRMC2 OXSM LRIT1 DHRS13 CMTR1 KLK7 ATF5 MADCAM1 ZMYM2 ZNF57 CCR4 PFN1 MEPE CNPY4 EGFL7 RPS16 CD40 RBM4B OR52B4 OSBPL7 DUSP9 LIN54 ATXN7L2 PROS1 ALPI ANXA8L1 F2RL2 ZNF660 OR8U1 MUC13 ADCK2 NUDT21 MSL2 SOX1 HROB PRKAR2A EIF5A GARIN3 CTAGE1 MIS12 U2AF1 CHRNA5 CARD16 KCNAB1 LILRB5 SNRPD1 GOLGA2 MADD PCNX4 MTRES1 NUP43 ATOH8 IFIT5 ACOT9 CHERP TSPAN6 MKNK2 SMOX HNF4A ATE1 MS4A4A ZNF467 VARS1 PPM1D FAM170A PIAS4 PKD1 SUPT5H CADM2 FUT5 WDR64 MAP3K10 WDR74 FUT6 CALCOCO2 RHOT2 TAFA2 SRSF2 NEBL PDCD1 COX7A2 STAG2 RFPL2 DDAH1 MYO1A ZNF800 SLC6A14 ZNF746 KCNH8 ZNF300 ZFP30 NCBP3 PPP1R12C BCAM CIB4 FAM174A CACNG5 SPMAP2 MC2R MTIF2 DBH RIPOR1 CNKSR1 MGAT5 SOX8 SLC9A1 MMP16 WSCD2 PRLR CDC16 STH BYSL CDKN1B CERK AOPEP GATAD1 CYP2C18 HIC2 LUC7L3 CREBBP POGZ TUFT1 USP51 UBN2 CRTC2 PPP1R8 LAG3 GTF3C1 HTT SCN3A ANPEP BMPR2 NR0B1 MCF2L AGO1 ECT2 PLIN5 BCL7A ZKSCAN1 COPE ASNSD1 IGFALS PLIN3 APC2 LIMK1 ZBED5 SDR39U1 ZBTB16 C15orf61 KCTD12 OR12D3 ZNF7 SH2B2 MED31 LYPD3 CELF1 HTRA2 GH2 HNRNPK SPTY2D1 RELA TNPO2 ATP12A HNRNPM CHAF1B SPG21 PLA2G2D ZNF217 ZBTB6 DPH5 SLC41A1 DCLK2 CES3 MAB21L3 FKBP6 MYCN HEATR3 PRR18 DKKL1 RBM24 NLGN3 PLEKHG6 KBTBD12 NAT10 MYC SLC35G2 CYP2E1 PPWD1 M1AP SHOX2 CYBRD1 SZT2 SRCAP MLLT10 MBNL2 CIMAP1C CLIC1 SPATA3 MKI67 CCDC85B CHRNA4 CLSTN1 ALOX5 EBF4 GJC2 MMP11 LRIG2 SH3BP1 GP2 ZMAT3 CEACAM5 WDR20 ALPP CPNE7 NAPA PIGR NCOA6 RNF123 CSPP1 SESN2 ABCD3 LRRC58 TRIM45 RB1 GP9 SLC12A9 CAMTA1 REG3G PPP1R17 DHRS3 CCR3 ZNF473 MSN FGL2 OPTN PDE11A BCL11A TGFBI ANKS1B GPHB5 TAAR5 C10orf53 RTL8C RPGR ASB4 TFB2M GATA1 EPHA8 TBC1D8B CLEC1B TRIP12 WDR13 MRPS31 FOXN4 TNFRSF19 PACC1 SNAPC4 GTF3C4 CNTN5 MYT1L SPX EYA3 RIF1 CWF19L2 PKIB SUGP2 RPP30 AAAS RIOK3 ZBTB33 LTA ZNF653 NLRP8 DDX28 RPS13 MTPAP TAGLN3 CHRNA3 PEX1 TIAL1 IFT70A XPNPEP2 DMAC2L OR2S2 NOC2L METTL6 RPS6KA4 THRA DCLK1 GJB3 SMARCA1 SMIM3 NUP37 PDLIM5 GPM6B SMURF2 ABCC5 PRKAR2B KIF26B RBM25 PTGS1 ERAL1 LIN37 PCSK9 FERMT2 A1CF NID2 KLHL31 EPB41L5 LIME1 CXCR5 BMI1 NUP188 GPR52 WFDC9 HOXD3 GNPAT MEX3B KLHDC1 PRR35 RTL10 KSR1 IL27 SLC49A3 AASS HMOX2 DUX1 PPFIA1 FOXC2 SEMA7A ZNF511 RPAP2 EXOSC6 LRRC75A RRAS JPH3 FRS3 KCTD3 PDE4C POMC PIGX DPF3 ANGPT2 SLC2A3 PLXDC2 MATN4 AKT2 MIEF2 CREBRF RWDD2A GMPPA CD19 WDR47 PLEK2 SLC44A4 FUCA2 CENATAC CYP4A22 NOVA2 TSKU METTL23 PGC IL3 HSPB3 ADCY9 PLA2R1 SLC7A4 PFDN1 ADAMTS2 ZNF497 PIK3R2 BRPF1 PNN CASP10 APRT ZNF175 SCYL3 RNASEH2A ZNF808 RUFY2 TAS2R1 PPARG C20orf204 SLPI PODN CHAF1A SNAPC3 DAZL TXNDC16 TGFB2 AHCTF1 KMT5B NRTN ZNF92 FHL3 RBM45 POLR2E DUOX1 ZNF160 ZNF518A MRPS12 TTC36 MED25 SMARCC2 ZNF229 RAD54L2 IRF4 TMPO DFFA ZNF250 ADGRG3 STKLD1 ZNRF2 LAMC2 SIRT4 DHX16 NKRF SLC17A4 CELA2A AP3D1 NGDN EEF1D KCNN1 GRIPAP1 NFIB TNNT3 CABP2 MAZ PWWP2A GALC SF1 CMKLR1 DHRS7 JSRP1 AMMECR1L FASLG HSD3B2 GAB1 SLC17A1 PKLR PRPF6 AIF1 PEX13 ZNF675 UBE2K SAFB2 TMEM68 CLASP2 DRC4 MISP MARCKS CDC42BPB DNAJB5 ETAA1 MAP1B AURKA ZBTB21 DUSP26 ZER1 TBC1D2 TRIM37 RBPJL WRNIP1 WDR54 FHL5 BAZ1B AHDC1 LOXL1 DAGLB ATXN10 CEP68 RAB27A CASKIN2 FRMPD1 TCEAL9 KIF20A FYB1 PCGF2 ANKRD28 AVPR2 TNFRSF13B CCR7 BFSP2 ZNF112 CD163 ITGA5 SLC39A6 GUSB PRKCSH MYO1C LASP1 UPK1A SLC22A6 C3orf70 NR2E3 CCDC191 CROCC OSBPL1A MIF4GD SLC4A7 NAA40 SIRT1 VPS8 SLCO4C1 FAM78A PPP1R13L RIBC1 CSF1R TFAP2E ZNF638 RAB5B IDE TRIB2 ADCY4 TRPS1 STRBP SYNPR LBX1 EPN3 STAB2 ZNF136 RCOR3 ATMIN NRL ZNF711 DLG2 ASB15 ZW10 CEACAM3 ABHD8 VAV1 LSR TNKS2 EFNA4 SRSF4 ZNF644 CIMIP5 PCOLCE LFNG BNC2 FAM8A1 A2M TCIM
